Paper: PMC4832554
Gene lists read by software from the paper's tables and supplementary files (Rummagene). Names were converted to human gene symbols, whatever the organism studied; row order is not kept.

Column: 40781_2016_97_MOESM4_ESM.xlsx-525DEGs-GeneDescription
Genes (417): ABCA6, ACP5, ADCY7, ADD3, ADNP, AFF4, AHNAK, ANKRD17, APC, API5, APOL6, ARFGEF1, ARHGAP15, ARHGAP26, ARHGAP9, ARID4B, ARPC1B, ARPC2, ARPC3, ASPSCR1, ATF7IP, ATG2B, ATG4D, ATL3, ATOSA, ATP2B1, ATP5PO, ATP6V0B, ATP6V1A, ATP6V1F, BANF1, BCL2A1, BCLAF1, BIRC3, BIRC6, BLTP1, BLTP2, BLVRB, BPTF, BRWD1, BSG, BTF3, BUD31, CACUL1, CAMK4, CANX, CAPRIN1, CCAR1, CCDC88A, CCL23, CCPG1, CCR2, CCS, CD2, CD79B, CDA, CDC34, CDK4, CDKN1B, CELF1, CEMIP2, CEP120, CEP170, CEP350, CHMP4B, CHSY1, CLIC1, CLINT1, CLIP1, CLTC, COPB1, COPS9, COX4I1, COX5B, CRAMP1, CRIP1, CRKL, CSGALNACT2, CTNNB1, CYBA, CYLD, CYSTM1, CYTIP, DAD1, DCLRE1B, DDX17, DDX3X, DDX5, DDX6, DHX15, DIP2B, DIXDC1, DNAJC3, DOCK10, DOCK11, EDEM1, EEF1G, EIF1, EIF2AK3, EIF3D, EIF3K, EIF4EBP1, EIF4G2, EML4, ENPP5, ERAL1, ERAP1, FAM120A, FBXL14, FCGRT, FIS1, FKBP8, FLI1, FMNL2, FNDC3B, FNIP2, FOLR2, FRYL, FTH1, FTL, GABARAPL2, GALK1, GDE1, GFUS, GLRX5, GMFG, GNA13, GP6, GP9, GPD2, GPR146, GPX1, GSTO1, GTF3A, H3-3B, H6PD, HBE1, HEBP1, HECTD1, HELZ, HIVEP2, HMBS, HMGN2, HNRNPR, HSBP1, ICAM3, IFNGR1, IL1RAP, INPP4A, IPO5, IPO7, IQSEC1, IRF8, ISG20, ITGAM, ITK, ITPR1, ITPR2, IVNS1ABP, JMJD1C, KARS1, KCNA3, KCTD12, KDM1B, KDM3A, KDM7A, KIDINS220, KLF3, KMT2C, KMT2E, KRTCAP2, LAMTOR2, LGALS1, LPGAT1, LRRK2, LST1, LTB, LY6G6F, LY86, LYST, M6PR, MAML2, MAN1A2, MAP3K1, MAPK1, MAT2A, MCL1, MCTP2, MED1, MED13, MEF2C, MGA, MIOX, MON1B, MON2, MT1E, MT2A, MTSS1, MXRA7, MYCBP2, MYL12A, MYL12B, MYLIP, MYO5A, NCOA1, NCOA2, NDUFS5, NHSL2, NIPBL, NKTR, NLRC3, NME4, NNT, NOTCH1, NOTCH2, NR3C1, NSD3, OAZ1, OGT, OXCT1, PAG1, PBRM1, PCF11, PCMTD2, PDE3B, PDE4B, PDPK1, PDS5A, PFDN5, PGLS, PHC3, PHF20L1, PHF3, PIK3AP1, PIK3CG, PIKFYVE, PITHD1, PITPNC1, PKIG, PLAAT4, PLD1, PLEKHA2, PLP2, PLXNC1, PNISR, PPIA, PPIB, PPP4R3A, PPP6R3, PRDX1, PRDX5, PRKAG2, PRKD3, PRP4K, PSEN1, PSMA1, PSMA7, PSMB3, PSMB4, PSMB9, PSMD8, PSME1, PSME2, PSME4, PTEN, PTPRC, PTPRE, PUM1, RACK1, RAD21, RALGAPB, RALGPS2, RANBP2, RAPGEF6, RASA1, RASGRP1, RBL2, RBM27, RBM33, RBPMS2, REV3L, RGS10, RIC1, RIF1, RIPOR2, RNASEL, RNF145, RNF24, ROCK1, RPL10, RPL10A, RPL14, RPL18, RPL24, RPL27, RPL27A, RPL37A, RPLP2, RPS11, RPS14, RPS18, RPS19, RPS2, RPS21, RPS3, RPS4X, RPS5, RPS6, RPS8, RPS9, RUFY3, S100A10, S100A11, S100A8, S100P, SATB1, SBNO1, SDHC, SECISBP2L, SERF2, SF3B1, SGMS1, SH2D1B, SIAH2, SKAP2, SKIC3, SLC12A6, SLC25A39, SLC2A3, SLC38A1, SLC7A6, SLTM, SMARCA5, SMCR8, SMG1, SMIM7, SNAP29, SNRPD2, SPG11, SRSF1, SSR2, STARD7, STMN1, STXBP5, SUN1, SUPT4H1, SYNCRIP, SYNJ1, TACC1, TAX1BP1, TBC1D8, TET2, TGFBR2, THOC2, TIMP1, TIPARP, TLE4, TM9SF2, TMBIM4, TMED8, TMEM147, TMEM154, TMEM183A, TMEM248, TMSB4X, TNFSF10, TOPBP1, TOR1AIP1, TPR, TPT1, TREM1, TREML1, TRIM34, TRPS1, TSPAN33, TTC3, TUBA1A, TUBA1C, TUT7, TXN2, TYROBP, UBA52, UBAC1, UBASH3B, UBL5, UBR2, UBR5, UFC1, UQCRH, USO1, USP24, USP32, USP34, USP47, USP8, VAMP8, VCPIP1, VPS13B, WAPL, WDFY3, WDR26, WDR45, WIPF1, WSB1, YWHAZ, YY1, ZBTB24, ZBTB38, ZC3H11A, ZC3HAV1, ZEB2, ZFC3H1, ZFR, ZNF217, ZNF236, ZNF445, ZSWIM6

Column: 40781_2016_97_MOESM4_ESM.xlsx-525DEGs-Unnamed_38
Genes (39): CELF1, CEP120, CYTIP, EEF1D, EIF3D, EIF3K, ERMP1, H3-3A, HBD, HBG2, HNRNPR, IFNAR1, IPO5, KDM3A, KMT2E, LAMTOR2, MAPK1, MED1, MED13, PCYOX1, PIKFYVE, PNISR, PPP6R3, PRKCSH, PSEN1, PSMA7, PTEN, RAB6A, RPL10L, RPS4X, SLC2A3, SRSF1, SUN1, TGOLN2, TIMP1, TNFSF10, TREM1, UBR5, ZFC3H1
